Paper: PMC9499300
Gene lists read by software from the paper's tables and supplementary files (Rummagene). Names were converted to human gene symbols, whatever the organism studied; row order is not kept.

Column: pgen.1010373.s018.xlsx-S3_Table-Unnamed_6
Caption: found to have a statistically higher expected frequency compared with GnomAD controls (Fig 5A) (**S3 Table**)  Details of 36 deleterious germline variants identified in the Hong Kong cohort.(XLSX)  Click here for additional data file
Genes (25): SUGCT FANCI FGFR3 ADGRG1 NUP98 PALB2 PMS2 SETD1B TCF4 RAD54B ITGA6 PABPC1 KMT2C DNMT3A MYH11 LDLR FLCN MYH7 CHD4 ERBB3 RAD9B ATM EGFR SLC25A13 MUTYH

Column: pgen.1010373.s020.xlsx-S5_Table-Unnamed_1; pgen.1010373.s023.xlsx-S8_Table-Unnamed_5
Caption: and among them there were 40 genes in common in both cohorts (S6A Fig, **S5 Table**)  Summary of the VUS-containing genes in the PI3K-Akt signaling pathway enriched in the Hong Kong (N = 46) and Shanghai (N = 58) cohorts.(XLSX)  Click here for additional data file
Genes (58): TNC CSF3R HRAS ITGA6 JAK1 CDKN1A CCNE1 SYK COL2A1 PPP2R1A ERBB4 AKT3 COL1A1 MTOR MAPK1 IL7R PHLPP2 TSC2 TSC1 JAK2 ERBB3 CASP9 FGF10 CCND3 EGFR CREB3L2 SGK1 FGFR4 MAP2K2 PIK3R1 CCND1 FLT4 FOXO3 FLT3 ERBB2 PIK3CA ITGAV CSF1R CREB3L1 TP53 HSP90AB1 FGFR1 CDK4 RAF1 IKBKB MAP2K1 KIT JAK3 KDR MET FGFR3 MYB PDGFRA PDGFB SOS1 STK11 ITGB8 NTRK1

Column: pgen.1010373.s020.xlsx-S5_Table-Unnamed_2
Genes (40): FLT4 NTRK1 ERBB4 FGFR4 CSF1R CDK4 FGFR3 EGFR TSC1 CASP9 SGK1 PDGFRA ITGA6 IL7R COL2A1 ERBB3 TSC2 KIT SYK MET PIK3CA JAK3 ITGAV ITGB8 CREB3L2 COL1A1 PHLPP2 CDKN1A TNC CSF3R ERBB2 HSP90AB1 PDGFB MAP2K2 CCNE1 FLT3 FOXO3 CREB3L1 FGFR1 KDR

Column: pgen.1010373.s025.xlsx-S10_Table-S10_Table_Summary_of_gene_panels_in_three_studies
Caption: al.[16] was evaluated using a 276 DDR gene panel for sequencing (S13 Fig and **S10 Table**)  Summary of gene panels in three studies.(XLSX)  Click here for additional data file
Genes (1121): NEDD9 HFM1 MYCN HLA-A ANK1 GATA1 SETD2 RFC2 MAP2K1 ZSWIM7 ZCCHC8 NSMCE2 MRPL52 SMARCB1 SACK1F LATS2 CEP43 NUDT18 PDLIM5 HMGB2 JAK1 PIERCE2 RAD51C TPR ACVR1 TOP3B PIK3R1 CD274 TNFRSF14 GADD45A PPP2R1A GATA2 PATZ1 SGK1 CD28 ZGPAT CD79A MALT1 FAM47C PLK3 EML4 AFF1 TGFBR2 RUNX1 MYOD1 CYP2C8 PTPRT CCND3 NEIL3 PWWP2A SMUG1 GOLGA5 FAM131B ETV5 UVSSA XRCC5 KDM5A EED BCL2L12 CD74 NHEJ1 CCNB1IP1 NF2 CHEK2 CIITA KAT6B ARID1B ASXL1 MUC1 SETD1B SMC6 UBE2T DCC TFEB APLF ZEB1 GATA3 DNMT3B MAF PDE4DIP ARHGEF10L TLX3 XPO1 ANKRD36 RBM10 RAD23B MSMB CD79B FBN1 TRIM8 FAN1 ATR PARP3 PBX1 CD209 SIX2 TRIM31 TRB CACNA1S CNBP ECT2L TET1 DROSHA PDGFRB IGH H3-3A MITF GTF2H3 GLI1 SMAD2 ATF1 IDH1 PREX2 POLK FANCF TCF12 BCL6 FIP1L1 JAZF1 ELK4 FBXO11 FOXR1 SOX2 PRKCB CTCF CSF3R NEIL1 ITGA6 PIM1 NTRK3 BCLAF1 MYH11 GPC3 FGFR2 NF1 SDHD NSMCE1 MOB2 DKC1 MNX1 TTC28 SF3B1 ACSL6 CHD2 FLT3 CDK4 TCF3 SERPINA1 PRKACA SH3GL1 HEY1 KLK2 TREX1 EZR TDP2 FKBP9 PARP2 ZMYM3 ACSL3 XPA BCL11A BCOR KIF5B ASCL2 WEE1 IRX4 TET2 SPECC1 CREB1 IGK ATM PMS1 CHST11 FAAP100 WT1 TFPT TRD UBE2V2 TMEM127 PDGFRA MAFB DOCK2 FAT3 CCNC FBRSL1 MSH3 BRD3 MDC1 CASP9 NACA CTBP2 AKT2 KRT8 HLF RFC3 MLH3 CCND2 BMP5 ELOC DDB2 ATP7B FGF10 RPS20 PPP4R1 LCK WRN U2AF1 RDM1 COMMD7 ERCC4 SETDB1 CDKN1B PPP6C GRIN2A MYD88 HIF1A DNA2 PAXIP1 LCP1 LMNA ZRSR2 HSP90AB1 KLF4 XAGE3 HERC2 MNAT1 TEC PALB2 ATP1A1 JAK3 STIL SBDS KDM5C CBLC RGS7 PRDM1 PTPN11 MPG ERBB2 PRDM16 KAT5 GOPC TGFBR1 FES CYLD NPM1 RFC4 PBRM1 PABPC1 WNK2 TBX3 GTF2H5 FLNA PCBP1 KDSR RINT1 SKI SLC45A3 POLG TOP3A ZNRF3 NRAS PCSK9 LDLR TNFAIP3 ZNF521 FBLN2 RMI1 PEX14 A1CF TYMS RAD18 CSMD3 GALNT12 MLF1 SP8 TPM1 TNFRSF17 RAD54B CPEB3 TNNI3 SFPQ ERCC6 SETBP1 POLD1 NTHL1 GTF2H1 KRAS CDC25C H3-3B PTPRC MACC1 LEPROTL1 HOXA9 HMGA1 SCN5A FANCG DNTT VPS53 TENT5C POLL DCAF12L2 SOX4 GMPS HLA-DPA1 BMPR1A MRE11 HFE CBFA2T3 CLK2 ID3 ZBTB16 CEP89 NR4A3 GBA1 TRIP11 OTC FCGR2B IL21R POLB SSX4 NSMCE4A LSM14A CBL DSG2 TRRAP PAFAH1B2 MLLT6 ARHGAP6 HMGA2 NBEA KMT2A PRPF40B SDHAF2 MUC16 HRAS UBE2A SLX1B MUTYH PKP2 UIMC1 KEAP1 RFC5 ROS1 FAT4 ATRX PHF6 HIP1 TCEA1 CUL4A CBLB CCHCR1 CDH17 ACTC1 EXO1 TREX2 TFE3 AKAP9 NABP2 POU5F1 CUL5 BCL2L11 CARD11 ADNP CDK12 SRSF3 ABL2 CPVL ERCC3 PAX5 RNF169 BRCA1 CSF1R SDC4 POLE APC DDX10 SPO11 ELANE RBFOX1 RPA4 RAD54L SWSAP1 RGS17 PAX8 TRIM33 SMC1A ARAF ETV6 MAD2L2 NOTCH4 SLC25A13 RNF213 ADGRG1 YWHAB STAG2 MYL3 MED12 EHBP1 SWI5 FANCI GRHL1 ALK RAD9B FGFR3 EXT2 PARP4 BCL2 KDM6A SOS1 FNBP1 AFF4 RGPD3 MEN1 VTI1A PALLD MLLT10 HES1 RNF43 THADA CXCR4 KNL1 ARNT RUNX1T1 MTAP TRIM27 NCOA4 MMP7 LDAH SOCS1 ERC1 DNAJB1 MSN MAP3K13 BUB1B PER1 RAD50 EWSR1 EMSY BAZ1A PTPRB SLC7A3 FOXP1 RYR1 ERBB3 SALL3 BIRC6 KDR CDK6 AFDN CHIC2 NDRG1 IL2 CREB3L2 ABI1 SMC5 ATP9B ITGB8 MMS19 RECQL4 TP53BP1 TMEM43 NOL10 WIF1 MYO9B SRY RAD21 MYB DCLRE1B CCR4 UBE2B UBR5 UBE2N MBNL1 RAD17 POLE2 GDF7 NUP98 PLAG1 NUP214 POU2F2 CDYL CASP8 EME2 CDH10 MTOR ALDH2 RHBDF2 KCNQ1 ACKR3 GOLPH3L MYH9 POLE3 NSD2 MAD1L1 FANCD2 RFX7 HTR3B ARMC2 RTEL1 FOXO1 CHEK1 TOR1A IGL DAXX TDP1 STAT6 MMP20 MDM4 INCENP MYEOV AKT1 DEDD2 QKI LMO1 MLLT11 REV3L SUCLG2 PTPRD RAD51 LEF1 EIF4A2 STAT3 BTG1 PRKCI AIP POLD4 TDG PTPRK SMARCA4 NEIL2 CLIP1 HMGB1 SHROOM2 SETMAR LIFR FANCM SRC ARHGEF12 PML ABL1 RRM2 EPHA3 NUDT15 PARG SLX1A ZNF429 CACNA1D NFE2L2 DGKK PARP1 RNMT RAP1GDS1 ARID1A SH2D1A SFRP4 SLC22A3 XRCC1 SLX4 ERG SRGAP3 MYL2 NUDT1 EIF3E ERCC8 ISX VAMP8 KIAA1549 SIRPA STRN FANCE MPHOSPH6 PTPN13 ALKBH3 XAB2 IL6ST ATRIP RANBP2 B2M BLTP3A FAAP20 MAX MYO6 CAMTA1 MRPL40 NOTCH2 PHLPP2 KCNJ5 SUGCT AMER1 GRM3 CTNND1 PCM1 GEN1 BCL9 USP8 MRTFA HELQ PKD1L3 CDKN2C SDHB DNM2 FSTL3 FOXA1 TAL2 DDX5 POU2AF1 SET FAS CDKN2A RMI2 PRRX1 EID3 CDC25A MECOM YWHAG LIG4 HNRNPA2B1 RPL5 CALR PPP4R2 NSD3 HAUS6 KIT CNOT3 CDK7 SMARCC1 TFG APTX PRCC MYO5A ZMYM2 P2RY8 PRKDC TFRC FHIT DDX3X TRIM24 FOXO4 ELN BIK CDH1 MAP3K1 SDHA COL2A1 OGG1 HNF1B LPP DSP ETV4 CDC25B CCNE1 RAD51B ABCB11 CNTRL NUTM2D KAT6A AR IKZF1 SPRTN PARPBP CTNND2 WDCP DSC2 FUBP1 TSC2 CDKN1A PRKAG2 TERT GLA NKX2-1 FAM135B ERCC2 AEN PIK3CA PNKP FEN1 TBL1XR1 PHOX2B TCF7L2 PRDM2 PICALM POLH OMD RPA2 AXIN2 CHCHD7 SIX1 RIF1 EPHA7 JAK2 WAS MDM2 EP300 AKT3 TPM4 DNMT3A MSH2 RAD1 PSIP1 KDM2A PKNOX2 KLK3 HERPUD1 H3C2 DEK MN1 NUDT11 CCND1 NCOA2 GPHN NOTCH1 GPC5 PTPN6 COL1A1 XRCC2 SMARCAD1 MPL DCTN1 IL7R RPN1 PAX3 RASSF3 FANCA APEX2 FGFR4 FERMT2 XPC MUC4 MORF4L1 MLH1 ALKBH1 TNS3 NCOA1 NFKBIE TOPBP1 RPA1 MSH6 CNTNAP2 CARS1 KLF6 PRKAR1A SSX2 RECQL FUS RECQL5 ABRAXAS1 EME1 POLE4 MPLKIP SUZ12 RABEP1 CETN2 SHPRH CHD4 CTNNA2 MTCP1 LMO2 BCR ACTA2 YWHAE SRSF2 GREM1 ITGAV NONO CCR7 TNNT2 RAF1 EIF1AX MLLT1 SS18 FEV CDX2 NFATC2 KAT7 GJB2 ELF3 NCKIPSD ATIC POLD2 SND1 ZNF652 SYK CREB3L1 PLCG1 TSHR RAD52 LATS1 MAP2K4 STK11 TP63 BRCA2 TCL1A GNA11 NFIB POLI MB21D2 RALGDS SS18L1 FAH DUT FOXP4 SMAD3 KIF1B EPCAM CASP3 PIK3CB GAS7 SNX29 EPS15 IRF4 PRF1 N4BP2 PCNA SMARCE1 NKX3-1 MBD2 UBAP2 RBBP8 FAAP24 ZNF479 RRM2B JUN MYCL CCDC6 POLN ROBO2 RNF8 COL3A1 SIDT1 ARID2 CDC73 CRLF2 HOXD11 TNRC6B XRCC4 FANCB IGF2BP2 REL NIN SMAD4 GADD45G FLCN KCNH2 NCOR2 RSPO2 FBXW7 FCRL4 BARD1 POLD3 HUS1 USP1 MYH7 FGFR1 SPINT2 TMPRSS2 TPM3 BCL11B GNAQ NTRK1 SLC34A2 ZBTB38 KCNN3 POU5F1B KTN1 USP6 BCL9L TNC CNBD1 SSX1 UROD BRIP1 HOXA13 NCOR1 HOXC11 OLIG2 MLLT3 KMT2D RET CUX1 HOXA11 TOP1 RPL22 DAB2IP MET AXIN1 PDGFB ARHGAP5 CHAF1A H2AX BCL3 DIS3L2 MBD4 MYBPC3 CRTC1 SMARCD1 LIG1 PTK6 CLP1 PMS2 NT5C2 SDHC RAD9A ARHGAP26 SLC22A1 DGCR8 FOXO3 WDR48 BIRC3 ERCC5 BCL7A EXT1 CEBPA TAL1 APOBEC3B TUBA1C TTK ZNF384 ESR1 TRA UNG PTCH1 PRSS1 NUTM2B TCF4 ARHGEF10 POLM HOXB13 STAG1 RBX1 HNF1A EGFR TLX1 RFX6 XRCC6 GNAS PRPF19 BCAS2 BABAM2 RSPO3 LRIG3 LZTR1 NRG1 USP44 RYR2 RHOH MYC BRD4 PLRG1 VHL RAC1 TAF15 WWTR1 BTK COX6C AFF3 RNF168 TEX11 HOXD13 ATAT1 FANCL KMT2C SH2B3 ASPSCR1 NBN MGMT RB1 TSC1 ITK POT1 TELO2 MSI2 CLTC LRP1B ETV1 ELOA FARP2 POLQ VAV1 CBFB STAT5B TBX1 CLTCL1 RNLS MUS81 FANCC PPP4C GTF2H4 PPARG RFC1 DCLRE1C ATP2B3 NFKB2 FLT4 CIC SHTN1 NAB2 BIN1 PAX9 EXO5 H4C9 KNSTRN RFWD3 CRNKL1 ERBB4 ACVR2A RRM1 SPOP NSMCE3 BRCC3 CDH11 B3GAT1 KRT78 CHD3 POLA1 ELOB GTF2H2 CUL3 REV1 RBM15 CDCA7 ETNK1 PAX7 FAT1 SALL4 HLTF BAP1 HSP90AA1 LHFPL6 SLC41A1 DDX6 IDH2 RNF4 DDR2 COL7A1 ALKBH2 LASP1 IKBKB SOX21 LYL1 ASCC3 EPAS1 ERCC1 HLA-DOA APOB EEFSEC HLA-DRA RAD51D ZNF331 MAML2 BABAM1 RAD23A DOCK8 PPM1D FOXL2 LARP4B CTNNB1 EBF1 FH LIG3 HOXC13 ENDOV EZH2 PPFIBP1 RPL10 CCNH S100A7 DICER1 TSHZ1 CYSLTR2 DDIT3 MLPH PPP4R4 FLI1 PTEN TBX5 BLM MAPK1 LMTK2 DMC1 BAX THRAP3 XRCC3 CTNNA1 BCL10 TP53 AFM NUTM1 CREBBP DDB1 HOOK3 CANT1 SMAD9 NUMA1 MAP2K2 RPA3 CDC5L ASXL2 BCORL1 HMBS SLC25A37 TRAF7 SUFU RARA BRAF SPEN EBF2 SMO COL23A1 ELF4 APEX1 CRTC3 PDCD1LG2 NSD1 DCLRE1A ELL MMP14 IRS4 INO80 ZFHX3 RHOA

Column: pgen.1010373.s025.xlsx-S10_Table-Unnamed_2
Caption: al.[16] was evaluated using a 276 DDR gene panel for sequencing (S13 Fig and **S10 Table**)  Summary of gene panels in three studies.(XLSX)  Click here for additional data file
Genes (24): TP53 STK11 RAD51D BRCA1 EPCAM SMAD4 ATM MSH2 HOXB13 NF1 BRCA2 BRIP1 MLH1 BARD1 PMS2 CHEK2 NBN CDH1 MSH6 PALB2 RAD51C APC MUTYH PTEN

Column: pgen.1010373.s019.xlsx-S4_Table-Unnamed_6
Caption: validation cohort were found to be enriched compared with the GnomAD controls (Fig 6A) (**S4 Table**)  Details of 45 deleterious germline variants identified in the Shanghai cohort.(XLSX)  Click here for additional data file
Genes (28): RAD51D MYH7 ROS1 NT5C2 MYO6 ITGA6 HERC2 GRHL1 BRCA2 RAD50 PRDM2 ATR CHEK2 HOXB13 HRAS TP53 HMBS NEIL1 RAD54B FANCI CTNND1 PABPC1 CHD2 MMP20 WRN SUGCT LDLR ERCC3

Column: pgen.1010373.s022.xlsx-S7_Table-Unnamed_5
Caption: of East Asian individuals, 57 out of 92 VUS in the Hong Kong cohort (**S7 Table**)  Variants of PI3K-Akt pathway in the Hong Kong cohort (sorted by p value).(XLSX)  Click here for additional data file
Genes (46): JAK3 ITGAV FOXO3 PDGFRB ITGB8 SGK1 TSC1 IL7R FLT3 FGFR1 FLT4 KDR FGFR4 CDKN1A ERBB2 PIK3CA TSC2 CDKN1B MAP2K2 YWHAB BCL2L11 HSP90AB1 CSF1R PDGFRA CCNE1 TNC CSF3R FGFR3 EGFR SYK CDK4 PDGFB KIT ERBB4 PHLPP2 COL2A1 BRCA1 CASP9 PIK3CB ERBB3 COL1A1 MET CREB3L2 ITGA6 NTRK1 CREB3L1

Column: pgen.1010373.s017.xlsx-S2_Table-Unnamed_1
Caption: 716 cancer driver genes from TCGA and ICGC identified by the platform OncoVar [46] (**S2 Table**)  Panel of 716 cancer driver genes from The Cancer Genome Atlas (TCGA) and International Cancer Genome Consortium (ICGC) identified by the platform OncoVar.(XLSX)  Click here for additional data file
Genes (686): PAX3 TRIM33 BIRC6 GNA13 PTPRB MAP3K13 PDE4DIP NFATC2 GNA11 TMEM127 TSC2 HMGA1 IRF4 CD74 SRSF2 IL7R P2RY8 MET CBL FOXO3 YWHAE ERC1 APC CAMTA1 SRC SSX4 LATS2 CTNNB1 CCND3 CXCR4 WHR1 BCL6 MTCP1 HERPUD1 CLTCL1 LASP1 SRSF3 CDK4 AJUBA ERCC5 SRGAP3 NUP98 RASA1 ETNK1 MLH1 BRCA2 RARA ZNF292 RRAS2 ATP2B3 NUP214 CIC MLLT1 EZR BCL9 CHD2 IL2 PCBP1 SH2B3 BCR HOXC13 CRLF2 COL1A1 ABI1 HOXA13 RAP1GDS1 KDSR DNAJB1 CARD11 ZC3H13 FIP1L1 EEF1A1 GATA2 CYLD SMC1A GAS7 GOPC ARHGEF12 LARP4B DEK GNAQ ZMYM2 CDK12 RXRA ZNF331 CCDC6 CRTC3 NCOA1 RGPD3 TP53BP1 LZTR1 TPR NUMA1 CD274 TAL1 BRD7 CUX1 AFF3 MED12 HNF1A PCM1 EPHA7 NF2 MB21D2 USP6 RNF213 FCGR2B IDH2 TLE1 BCL3 ASXL1 NOTCH1 MPL CCNB1IP1 TBL1XR1 TSC1 CDK6 CCND2 RGS7 ITK FANCC DDX6 LIFR IKZF1 BAP1 CLTC HSP90AA1 MYD88 WIF1 DOT1L IL21R PRKACA TERT DROSHA MSH2 KLF4 CRTC1 BCL9L CDKN1B TRAF3 HOXA9 HLA-B EPS15 SPEN HMGA2 PTPRD MAFB FOXA1 H3-3B IL6ST MAX USP9X FES IRS4 CDH11 ELF3 KDM6A KIT NCOR2 SETDB1 ATF1 TNFAIP3 TP63 NBEA CEP43 CCND1 MSH3 BTK UBR5 HOXC11 ZBTB16 CREB3L1 MYCN NT5C2 MDM2 SGK1 TOP1 FCRL4 SUFU ROS1 TNFRSF11A CIITA GATA1 SUZ12 PDCD1LG2 PTPRK PTPN6 LATS1 RPN1 KRAS BTG1 GPC3 SDHAF2 CNBD1 MAP2K4 USP28 CD58 NACA HOXD11 BCL2 PMS1 NSD2 FSTL3 ACVR1B TPM4 HOXA11 MEF2B MBD6 IKZF3 SET STAT3 TLX3 MLLT11 H3C2 WRN TRRAP CBFA2T3 KLHL6 HIP1 GMPS SSX2 RPS6KA3 CDKN2A MECOM DICER1 SDHD ETV5 EXT1 XPC LMNA CHEK2 NFKB2 KMT2D PMS2 HRAS NCOA4 BRCA1 MAP3K1 SMARCB1 PIK3CB SNX29 DDIT3 MLLT10 SBDS FUBP1 MUTYH NCOR1 QKI H1-2 KEAP1 ERCC3 ARID1A POT1 RABEP1 MNX1 NFE2L2 CANT1 ARAF CTCF ARNT SLC45A3 RAF1 ACSL6 STRN AFF1 NUP93 KIF5B TCF7L2 CLIP1 TRIP11 B2M MAML2 XPA PBRM1 SMAD4 GATA3 SOCS1 LRP1B DTX1 EXT2 PAFAH1B2 AMER1 MLF1 NAB2 MAP2K2 EBF1 MYB ZBTB7A ZNF804B CTNND1 ARHGAP35 ASPSCR1 RBM10 ATRX CD70 JAK1 AXIN2 ACSL3 CREB3L2 TCF3 REL GTF2I PRDM1 KLK2 NPM1 PLAG1 STAT5B ABL2 NR4A3 ZRSR2 PSIP1 SLC34A2 DDR2 AFF4 TFRC PHF6 ZNF384 LYL1 STAT6 AKT2 SSX1 HOOK3 BRIP1 BUB1B CACNA1D DIS3 BIRC3 PDGFRA FLT4 GRIN2A ATR ERBB3 SETD1B FAM135B GRM3 FGFR3 LCK HLF ABL1 WWTR1 EZH2 SOX9 FOXO4 HIF1A KMT2C HSP90AB1 TMPRSS2 CNOT3 PER1 PIM1 TP53 CREB1 PML DDX5 CARS1 TBX3 EPAS1 COL2A1 EIF4A2 IDH1 KMT2A TCF12 PRF1 SDHA CUL3 KTN1 NDRG1 TET2 SS18L1 BRD4 EWSR1 JAK3 PLCG1 NIN FUS ZMYM3 SOX17 PDGFB PRCC TFEB ATIC FANCG PRDM16 NFKBIA MITF SALL4 RECQL4 RHOH USP8 NRG1 KDM5A SMARCA2 WT1 FANCE EIF3E DCTN1 APOBEC3B EML4 LEF1 GNAS RMI2 MUC1 PTPN13 STAG2 FANCD2 MYOD1 FLI1 CYSLTR2 RAD51B BCL7A PALB2 MEN1 SETD2 ACKR3 MGA PICALM SMARCD1 FGFR1 RET BRD3 CCNE1 TPM3 GPS2 PTPRC BAX MYCL PIK3CA MSN RSPO3 BMPR1A ERCC2 GLI1 SDC4 ERCC4 NSD1 SIX1 PTPRT SETBP1 POU5F1 AKT1 NOTCH2 LCP1 JAK2 KNSTRN PRKAR1A KLF6 CSF1R CREBBP TRIM24 PDGFRB NTRK3 FOXP1 NRAS RALGDS PTEN CCDC66 TCEA1 POU2AF1 NBN BCOR PHOX2B PAX8 RAC1 TNFRSF17 GPHN DDB2 WAS TGFBR2 NFKBIE STIL DNMT3A VHL MYH11 CD79B MAF TSHR NFIB DDX3X FAS FGFR2 MSH6 SOX2 AXIN1 OMD ACVR2A TLX1 TRAF7 KAT6B CHCHD7 DNM2 NUTM1 CHD4 SYK RANBP2 TAF15 HEY1 PPARG MAPK1 MAP2K1 FEV PPFIBP1 FH PPP6C NONO BRAF FANCA EIF1AX LMO2 NF1 EP300 CD79A PBX1 IKBKB CDX2 TET1 MN1 RSPO2 MLLT3 SND1 TFE3 RBM15 MYO5A VAV1 PAX5 MDM4 SMAD2 ETV1 H4C9 DDX10 POLD1 NKX2-1 JAZF1 PTCH1 ALK KDM5C ALB AKAP9 RPL5 ATP1A1 MYC PABPC1 CHIC2 ARHGAP26 ELK4 FAT3 SMAD3 NTRK1 TAL2 ECT2L CSF3R PRRX1 ELN NTHL1 SF3B1 TYRO3 BCORL1 SFRP4 TRIM27 PREX2 DAXX ZNF479 CALR RAD21 ERG WNK2 ESR1 PRDM2 ATM ELF4 ZFHX3 ARID5B TNFRSF14 C3orf70 ETV6 TEC SMARCA4 EED SMARCE1 SMO ERBB4 ETV4 STK11 RPL22 DYRK1A CBFB FAT1 ID3 PTK6 GOLGA5 EPHA5 PIK3R1 SDHC KCNJ5 CNTRL ERRFI1 SFPQ FGFR4 FBXO11 MTOR CDH1 CDKN2C CDC50A SS18 NCOA2 MALT1 BCL10 ERF NXF1 LMO1 CLP1 RELN RPL10 ACVR1 KDR PPM1D RUNX1T1 PPP2R1A FANCF KAT6A IRF8 ZFP36L1 OLIG2 SDHB FBXW7 HNRNPA2B1 MLLT6 STAG1 HLA-A H3-3A RNF43 FOXO1 U2AF1 TFG CD28 ERBB2 PTPN11 MSI2 FHIT FRG1 BCL11B ELL CDC73 AKT3 RUNX1 LPP BARD1 ASXL2 FLT3 EGFR CBLB FAT4 TFPT ZNRF3 POLQ AR BCL11A BLM CDKN1A AFDN HOXD13 RHOA TCL1A ARID1B CEBPA RB1 ZNF521 EPHA3 SOS1 ARHGAP5 FOXL2 CNBP CASP8 CTNND2 CBLC POLE BTG2 SPOP XPO1 MYH9 JUN LRIG3 PAX7 ARID2 SH3GL1 FLCN FNBP1

Column: pgen.1010373.s017.xlsx-S2_Table-Unnamed_2
Genes (716): STAG2 CREB1 GLI1 CBFB PHF6 BCL9L ZBTB16 POLE IFNGR1 EPHA5 RARA FANCE FES HNRNPA2B1 CCND3 ARHGAP35 BTG2 RNF43 EP300 CEBPA RXRA CSF1R ZFHX3 MN1 RPL22 LYL1 LPP TNFRSF14 CTNND1 ARHGAP5 EWSR1 SH2B3 ZMYM3 JAZF1 SS18 KRAS TGFBR2 EPHA7 NR4A3 RAD51B SIX1 ERF MEF2B KIT ATF7IP ZNF331 AKT3 JUN CEP43 FUS BRD7 MAF NFKBIE NSD1 FANCC PTPRT RAC1 CXCR4 GNA13 XPO1 BMPR1A SSX1 TCF7L2 PRCC GPS2 HOXA13 BRCA2 MITF HOXD11 CTNND2 LMO2 MAML2 CARS1 TRAF3 MDM2 BCL11B CRTC3 MLH1 HNF1A CCDC6 SRGAP3 CANT1 ASXL1 TOP1 CDH1 ARID1B OLIG2 ERG HOXC13 TPM4 CAMTA1 NTRK1 BRAF CYLD AXIN1 TRAF7 CLTCL1 NFKB2 SLC34A2 ZNF479 CDX2 TNFRSF17 KLK2 REL CHIC2 PIK3CA MSH2 MBD6 CCNB1IP1 MUTYH ARID1A FAT4 MLLT1 SH3GL1 PTK6 JAK2 FAM135B SLC45A3 ETV6 B2M MDM4 RGPD3 IDH2 RSPO2 MAP3K1 FANCD2 FLT4 SF3B1 RNF213 CREB3L1 SETBP1 AMER1 CUX1 CCDC73 MAP3K13 FOXO4 DDX5 SUZ12 PDGFRB AFF4 WAS BTG1 ATM HLA-B AXIN2 FOXO1 ROCK2 MPL DCTN1 CDH11 MYB GTF2I TYRO3 MSH3 REST USP28 LZTR1 COL1A1 EIF4A2 SGK1 NCOA1 SMO SDHA NUP214 EML4 HEY1 TFE3 NOTCH2 WIF1 OMD TBX3 NBN PIK3R1 FLCN KMT2D SMARCA4 SPEN BLM PHOX2B CSMD3 ELL POLD1 PTPRB VAV1 EGFR PRKACA GRM3 MB21D2 PRRX1 HERPUD1 USP6 LATS1 KNSTRN BIRC6 WT1 SRSF2 C3orf70 PPM1D SMARCD1 ERBB4 CCNE1 RBM43 FBXW7 RPS6KA3 LASP1 DROSHA SNX29 MTOR IRF4 HLA-A PDE4DIP TPM3 NOTCH1 TFPT TRIP11 TET1 CDKN1A SBDS TPR NCOA2 NFKBIA LCP1 GOPC RBMX KAT6A PPP6C RHOA AKAP9 H1-2 EMG1 TMEM127 FNBP1 ERC1 SFPQ DIS3 TRIM24 ERCC3 NFE2L2 TFEB DNAJB1 SMAD3 SPRED1 BRCA1 BCL6 FOXO3 CDK6 TRIM33 SUFU PLAG1 RET BCORL1 NPM1 PRDM2 KIF5B NRG1 TLX3 RUNX1T1 TTK FAT3 TET2 RBBP6 CHCHD7 STAT6 KDR MECOM TMPRSS13 ERCC2 BCL10 BAX BCR HOXA9 PRDM1 BRD3 NKX2-1 ZBTB7A CNBD1 PABPC1 SETDB1 PTPRC FOXL2 TRRAP ARHGAP26 MYCL GOLGA5 FCGR2B MLLT3 TFG CCND2 LMNA EED ERBB2 PICALM NBEA CDKN1B POU2AF1 DDIT3 CUL3 HMGA1 ATF1 HOXD13 TCL1A PLCG1 BRD4 GAS7 USP9X PDGFB QKI DNM2 NFIB STAT3 CD28 KCNJ5 NSD2 ZNF804B PBX1 MYH9 ODF2L TNFAIP3 BARD1 PAX5 CDKN2B PSIP1 PTPRD NUTM1 XPA JAK3 FRG1 MYD88 DICER1 CIC FANCG MAX ACVR2A ERCC4 WNK2 AKT1 KLF4 MAP3K7 RPL5 ASPSCR1 DEK IL21R PCM1 MAP2K1 GMPS ATIC ROS1 YLPM1 SFRP4 KDSR ATR PDGFRA CD70 LRP1B CREBBP FOXA1 IL6ST FOXP1 GNAS ELK4 FANCA CD274 DDX6 PAFAH1B2 BCL3 PPP2R1A TP63 FLT3 ELF4 ETNK1 CREB3L2 LMO1 NRAS NUP93 EIF1AX CHEK2 IL2 NTRK3 NUMA1 RECQL4 ATP1A1 JAK1 KDM5C GPC3 MNX1 MTCP1 CLP1 H4C9 ZC3H13 CSF3R ARID5B ID3 KMT2C FGFR1 BUB1B PAX7 ERRFI1 ZNRF3 SMC1A KLF6 TLE1 STIL TP53 FCRL4 PMS2 EXT1 MSI2 IKBKB CHD2 CALR MLLT6 ZMYM2 FLI1 TAF1 IKZF3 EBF1 PIM1 RUNX1 CNBP ERCC5 AKT2 TFRC CDK12 CD79A SDHAF2 ZRSR2 CD58 PMS1 RELN TAF15 USP8 PPARG HOXC11 RBM10 IRS4 ATRX MYC BCOR RHOH TCF3 ECT2L RAP1GDS1 ARAF FGFR4 CTNNB1 ELF3 ALB ETV5 DDB2 A1CF PER1 LATS2 AJUBA SS18L1 MAFB FBXO11 PTPN13 WHR1 EZR CACNA1D AFDN MAPK1 EPS15 KDM6A RPL10 SDHB NTHL1 FEV RAD21 IDH1 STAG1 SETD1B TCF12 RGS7 MYH11 RBM15 GNAQ SET GATA2 LCK EEF1A1 MLLT10 HIP1 IKZF1 CRTC1 ZNF292 MED12 CYSLTR2 KMT2A BCL11A CCND1 CBLB PTPRK EPAS1 NONO VHL WWTR1 SDHD PPFIBP1 APOBEC3B CNTRL TERT MALT1 CLTC ASXL2 EPHA3 STAT5B TEC FHIT ACVR1B FANCF SYK SMARCB1 MGA DDR2 REV3L CBLC FAT1 ITK CTCF IL7R CLIP1 PTPN11 HOOK3 SALL4 FH ZNF521 ETV4 PRKAR1A SMARCA1 CIITA MYCN AR PTPN6 RAD54B KAT6B RPN1 ACKR3 BRIP1 ABL1 POU5F1 FGFR3 HIF1A SRC DNMT3A DAXX CHD4 TP53BP1 CDK4 GATA1 TBL1XR1 NIN TAL1 MYO5A ABL2 PRDM16 BIRC3 H3C2 PAX3 PDS5B SDHC TSHR ETV1 ACVR1 SETD2 SSX2 EXT2 HSP90AA1 DDX3X HLF BCL7A EIF5B TAL2 MSH6 KEAP1 ARID4B STRN BAP1 ABI1 FUBP1 CNOT3 RALGDS ACSL3 MLLT11 SND1 ELN NDRG1 XPC GRIN2A ACSL6 RABEP1 KDM5A PALB2 SOCS1 TSC1 WRN ARHGEF12 ALK ARNT APC CASP8 RRAS2 U2AF1 PTEN MEN1 GNA11 HMGA2 COL2A1 GPHN POT1 HSP90AB1 NXF1 FSTL3 BTK MAP2K4 LARP4B TCEA1 NACA PTCH1 TMPRSS2 H3-3B NUP98 FGFR2 DYRK1A SMARCA2 LRIG3 PAX8 SSX4 MSN HRAS RANBP2 P2RY8 SHOC2 POLQ CS SDC4 SMAD2 NT5C2 FAS PDCD1LG2 HOXA11 NCOA4 SMAD4 TSC2 EZH2 MET PCBP1 STK11 CBFA2T3 LEF1 KLHL6 PML NF2 TNFRSF11A NCOR1 PBRM1 ESR1 IRF8 MUC1 PRF1 CD74 CCDC66 UBR5 SOX9 AFF3 NFATC2 ARID2 DTX1 SOX2 BCL9 SRSF3 RAF1 MLF1 DOT1L TRIM27 YWHAE SPOP CDKN2A BCL2 SOX17 FIP1L1 GATA3 LIFR PRB4 RSPO3 AFF1 ERBB3 NAB2 RB1 CDKN2C CDC50A H3-3A DDX10 CRLF2 RASA1 ATP2B3 PREX2 RHPN2 EIF3E NF1 KTN1 SMARCE1 PIK3CB JMJD1C ZNF384 TLX1 SOS1 CD79B MAP2K2 ZFP36L1 CARD11 RMI2 NCOR2 CBL CDC73 MYOD1

Column: pgen.1010373.s021.xlsx-S6_Table-Unnamed_1
Caption: and the Shanghai cohorts respectively, with 20 genes shared by both cohorts (S7A Fig, **S6 Table**)  Summary of the VUS-containing genes in the prostate cancer pathway enriched in the Hong Kong (N = 26) and Shanghai (N = 32) cohorts.(XLSX)  Click here for additional data file
Genes (32): AR TCF7L2 PIK3R1 AKT3 SOS1 TMPRSS2 RAF1 EP300 HRAS ZEB1 PDGFRA EGFR IKBKB CCNE1 PIK3CA FGFR1 ERBB2 CDKN1A CREB3L1 HSP90AB1 MTOR TP53 CREB3L2 PDGFB CREBBP CASP9 CCND1 MAPK1 MAP2K2 ETV5 KLK3 MAP2K1

Column: pgen.1010373.s021.xlsx-S6_Table-Unnamed_2
Genes (20): AR ZEB1 EP300 CDKN1A CREB3L1 TCF7L2 HSP90AB1 EGFR CASP9 MAP2K2 TMPRSS2 CCNE1 CREB3L2 CREBBP PIK3CA FGFR1 PDGFRA ERBB2 ETV5 PDGFB
